Paper: PMC3075956
Gene lists read by software from the paper's tables and supplementary files (Rummagene). Names were converted to human gene symbols, whatever the organism studied; row order is not kept.

Column: nihms255189.nxml--Unnamed_0
Caption: cell types (Figure 5). The conditioned media contained readily detectable CCL2 and CCL5 protein (**Table 4**)  Chemokine protein concentrations in media conditioned by podocytesCCL2CCL3CCL5CXCL1CXCL10
Genes (5): CCL3, CXCL1, CCL2, CCL5, CXCL10
